Paper: PMC9148009
Gene lists read by software from the paper's tables and supplementary files (Rummagene). Names were converted to human gene symbols, whatever the organism studied; row order is not kept.

Column: jcm-11-02912.nxml--Gene
Caption: alternative splicing. Additionally, TNF rs1800629 location is predicted as transcription factor binding site (TFBS). **Table 2**  Characteristics of selected SNPsERAP1ERAP2TNF alpha G-308ATNFRSF1ATNFRSF1BFCGR2A
Genes (5): TNFRSF1A, ERAP1, TNFRSF1B, FCGR2A, ERAP2
